Paper: PMC8374441
Gene lists read by software from the paper's tables and supplementary files (Rummagene). Names were converted to human gene symbols, whatever the organism studied; row order is not kept.

Column: fmicb-12-695571.nxml--Unnamed_0
Caption: (D/d = 4.10 ± 0.12) and was selected as the most promising COSE-producing bacterium (**Table 1**)  Comparison of transparent zone and enzyme activity in chitosanase-producing strainsC1C2C3C4C5C6C7C9C10C14C15C18C26C28C43C77C78C81C82
Genes (10): C2, C3, C9, C12orf57, C6, C5, PLAC8, C7, BBS9, C4A
